Paper: PMC7444072
Gene lists read by software from the paper's tables and supplementary files (Rummagene). Names were converted to human gene symbols, whatever the organism studied; row order is not kept.

Column: 13148_2020_918_MOESM1_ESM.xlsx-S3-Unnamed_8
Caption: PE with severe features. A total of 398 DMCs were identified: 243 in PE (5**1**)  Additional file 1: Table S1. Identified DMCs in PE, as compared with the controls. Table S2. Identified DMCs in PE with severe features, as compared with the controls. Table S3. Identified DMCs in PE, as compared with the PE with severe features. Table S4. DNA methylation of CpG sites around PE-related GWAS SNPs. Table S5. Primer sequences and PCR condition for methylation specific quantitative real-time PCR
Genes (108): SYT3, TANC1, ST6GALNAC3, ENTREP2, KLK5, VCAN, THG1L, JDP2, SPTB, SAPCD1, ITGA1, SPP2, WNT2, COX7B2, DIPK1A, LRGUK, PPTC7, CHRNB3, KRT2, BCL11A, FBXL7, TRIM10, CREB5, FGFR3, HLA-F, MAGI2, HLA-DPB1, ZFR2, UBE2O, SPATS2L, PCDHB11, PTPRN2, ATIC, CDH13, GFOD1, TEX101, MLKL, PCOLCE2, DOK6, PASD1, PSORS1C1, KCNJ16, CTNNA2, TOX4, SLC36A3, GABRB3, ZNF334, SHOX2, DLGAP2, WWOX, GPRIN1, DAB1, CHRNB4, HLA-DQB2, MSX1, PBX1, RSPO1, PRDM16, CD1C, SAMD12, RXRA, ADARB2, SNX31, PRKAR1B, OTX1, STK3, NFASC, GAS7, GLT1D1, LOXL2, CCDC86, KCNA6, SF3A1, GRAMD2B, SPRED3, ELFN1, ADAMTS19, UBD, SLIT3, HCN1, CES1, KIRREL3, CSMD1, MGAT5B, CACNA1E, HLA-DRB1, CHST15, P2RX6, HLA-DPA1, RNF39, DNAJC5, TCERG1L, SORCS1, OSTM1, WWP2, PLXNA4, CBFA2T3, P4HTM, TMEM132C, HOXA13, DPYS, VPS53, EBF3, SEPTIN9, ASTN1, BIN1, KSR2, ADAM19

Column: 13148_2020_918_MOESM1_ESM.xlsx-S3-Unnamed_17
Genes (82): DNAJC5, CDH13, CTNNA2, ASTN1, TRIM10, STK3, PPTC7, HLA-F, SPP2, UBE2O, PASD1, HCN1, MGAT5B, TOX4, SLIT3, ZNF334, ATIC, ELFN1, PLXNA4, RSPO1, PBX1, THG1L, SHOX2, CD1C, SYT3, DLGAP2, SORCS1, DPYS, TCERG1L, NFASC, KSR2, HLA-DPB1, ST6GALNAC3, VCAN, PTPRN2, KCNJ16, DOK6, DAB1, PRDM16, COX7B2, JDP2, SAMD12, DIPK1A, WWP2, SF3A1, RXRA, VPS53, CHRNB4, SGCZ, WWOX, CACNA1E, SAPCD1, HOXA13, GABRB3, MLKL, GLT1D1, SPATS2L, CSMD1, FGFR3, RNF39, PRKAR1B, OTX1, GRAMD2B, CES1, GFOD1, EBF3, BIN1, GPRIN1, FBXL7, TMEM132C, OSTM1, BCL11A, KCNA6, MAGI2, CHRNB3, ADARB2, KLK5, CBFA2T3, SPTB, CREB5, ADAM19, UBD

Column: 13148_2020_918_MOESM1_ESM.xlsx-S3-Unnamed_27
Genes (48): RNASEH2B, PAK5, OR8G1, RBFOX1, AGAP1, ZBED3, TMCC3, TRIM26, BAZ2B, IKZF1, THAP4, STK32A, PCDH8, NCOR2, HHLA2, ZBTB46, BEND7, CLPP, LSAMP, TMEM132D, MYG1, RIMS1, NALF1, NRN1, RNF39, SH3BP4, ZIC4, SPAG16, ZFAT, DROSHA, OR10J5, CNTNAP2, TICAM2, CHI3L2, CRACDL, MAD1L1, KRT19, ITGA5, ZNF417, OR10R2, IGF2, CD80, NFIC, ZNF587, MAGI2, MAPK9, PTPRT, CSMD1
